Paper: PMC12780829
Gene lists read by software from the paper's tables and supplementary files (Rummagene). Names were converted to human gene symbols, whatever the organism studied; row order is not kept.

Column: CBIC-27-e202500676.nxml-Table_4-Biomarker
Genes (8): CD38, AR, SLC5A5, ERBB2, FOLH1, SLC2A1, FAP, TK1
